Source: Rummagene, which extracts columns of genes from supplementary tables. Genes are given as human symbols even where the study used another organism, and not in the table's order.

Genes (13): KIT ICAM1 ICAM2 CD19 HAVCR2 CD4 NT5E FLT3 CD200 ITGA6 FUT4 PDCD1 CSF1R
Column: ACEL-23-e14120-s001.pdf-3-Description

Genes (15): MCAM SELL CD274 CD5 CD27 TNFRSF9 CD69 CD93 MRC1 FCER2 SPN ICOS TNFRSF18 NCR1 TNFRSF4
Column: ACEL-23-e14120-s001.pdf-4-CD21_CD35

Genes (16): CD48 MSR1 CLEC9A ITGA2B TFRC CD300LG CD163 CD14 P2RY12 SELE KDR CD36 CTLA4 SIGLEC1 GABRB3 CXCR4
Column: ACEL-23-e14120-s001.pdf-6-CD223

Genes (17): BST2 SDC1 CD200R1 CLEC12A ESAM CD22 XCR1 MERTK ENTPD1 CD63 CD9 CX3CR1 CD55 ITGB1 CCR3 CD68 CD83
Column: ACEL-23-e14120-s001.pdf-7-CD38

Genes (13): CD2 IL4R TNFRSF14 ENPP1 TNFSF9 CD80 LAMP1 CXCR5 TIGIT JAML TNFRSF25 BTLA CD226
Column: ACEL-23-e14120-s001.pdf-8-CD314

Paper: PMC11113266
